Paper: PMC9508558 (part 2 of 2)
Source: Rummagene, which extracts columns of genes from supplementary tables. Genes are given as human symbols even where the study used another organism, and not in the table's order.

Column: mmc1.xlsx-S6-Supplementary_Table_6_The_differently_expressed_genes_between_patients_with_CES2_high_expressions_and_CES2_low_expressions_in_TCGA-OSCC_cohort
Caption: Multimedia component 1
Genes (767): A2ML1, AADACL2, ABCA12, ABCG4, ABLIM1, ABLIM3, ABTB3, ACER1, ACKR2, ACKR4, ACOT11, ACP7, ACTA2, ADAM22, ADAMTS16, ADAMTSL4, ADAMTSL5, ADD2, ADGRB1, ADGRB2, ADGRF1, ADGRF4, ADH7, ADRB2, AFF2, AHNAK2, AIF1L, AKR1B10, AKR1B15, ALDH3A1, ALDH3B2, ALOX12, ALOX12B, ALOX15B, ALOXE3, ALPP, ALS2CL, ANKRD22, ANKRD31, ANKRD35, ANXA1, ANXA8L1, ANXA9, AOC1, APLP1, APOBEC3A, APOC1, APOE, APOL4, AQP3, ARFGEF3, ARG1, ARHGAP32, ARHGAP40, ARHGEF25, ARHGEF35, ARHGEF37, ARHGEF4, ARSL, ASPG, ASPHD1, ASPN, ASPRV1, ATG9B, ATP10B, ATP13A4, B3GNT3, B3GNT8, B4GALNT4, BAALC, BARX1, BARX2, BATF2, BBOX1, BEX2, BICDL2, BNC1, BNIPL, BPIFC, BRSK1, BSPRY, C11orf96, C15orf62, C19orf33, C1QTNF3, C1orf116, C6orf132, CALML3, CALML5, CAPN14, CAPNS2, CARD18, CASP14, CBS, CCDC120, CCDC28B, CCDC74A, CCDC74B, CCDC8, CCN2, CCND2, CD164L2, CD177, CD24, CDA, CDH1, CDH16, CDH2, CDH23, CDK20, CDK5R1, CDKN2B, CDSN, CEACAM1, CEACAM19, CEACAM5, CEACAM6, CEACAM7, CERS3, CES2, CGREF1, CHST10, CHST2, CHST6, CILP2, CIMAP2, CKMT1A, CKMT1B, CLCA2, CLCA4, CLDN10, CLDN17, CLDN3, CLGN, CLIC3, CMKLR2, CNFN, CNN1, CNTN5, COL10A1, COL11A1, COL1A1, COL1A2, COL3A1, COL8A1, COL9A2, COLEC11, CPA4, CPEB2, CPXM1, CRABP2, CRCT1, CREB3L1, CRNN, CRYBG2, CST1, CST6, CSTA, CSTB, CTHRC1, CWH43, CXCL17, CXCR1, CXCR2, CYP1B1, CYP26A1, CYP26B1, CYP27C1, CYP2C18, CYP4B1, CYP4F12, CYP4F22, CYSRT1, DACT1, DEFB1, DEFB4A, DENND2C, DHRS1, DHRS9, DLX3, DMKN, DMRTA2, DNAH14, DNAJC22, DRC11, DSC1, DSC2, DSC3, DSG1, DSG3, DSP, DUOX1, DUOX2, DUOXA1, DYNAP, DYNC1I1, ECM1, EDIL3, EFNA3, EFR3B, EHF, ELAVL2, EMID1, EMILIN1, ENDOU, ENPP1, ENPP5, EPCAM, EPDR1, EPGN, EPHA1, EPN3, EPPK1, EPS8L1, EREG, ESRP2, EVPL, EVPLL, EXPH5, F3, FABP5, FAM110B, FAM110C, FAM227A, FAM229B, FAM241B, FAM25A, FAM25C, FAM3D, FARP1, FBN3, FETUB, FFAR2, FGFBP1, FGFR3, FIBCD1, FKBP10, FKBP7, FLG, FLG2, FLRT3, FLVCR2, FN1, FOXE1, FOXN1, FUT2, FUT3, FUT6, FXYD6, FZD7, GBP6, GCOM1, GDF15, GDPD2, GDPD3, GGT6, GJB2, GJB5, GJB6, GLRB, GLTP, GNAZ, GOLGA7B, GPC2, GPC3, GPC4, GPC6, GPR15LG, GPR78, GRHL1, GRHL3, GRIK2, GRP, GSDMA, GSDMC, GUCY1B1, GXYLT2, HAL, HEPHL1, HES5, HEY1, HK2, HLTF, HOPX, HOXA10, HOXB13, HOXB7, HOXB9, HRNR, HSPA4L, HTR3A, IBSP, IFFO2, IGFBP6, IGFL1, IGFL2, IGSF10, IL12RB2, IL18, IL1RN, IL20RB, IL22RA1, IL33R, IL36A, IL36B, IL36G, IL36RN, IL38, IPPK, IRX6, ISYNA1, ITGA11, ITGBL1, ITPR2, IVL, JUP, KANK1, KCNB2, KCNG1, KCNK6, KCNK7, KCNMB4, KCTD11, KIF1C, KLC3, KLF5, KLF8, KLK10, KLK11, KLK12, KLK13, KLK14, KLK5, KLK6, KLK7, KLK8, KLK9, KPLCE, KPRP, KRT1, KRT10, KRT13, KRT14, KRT16, KRT17, KRT2, KRT24, KRT3, KRT34, KRT4, KRT5, KRT6A, KRT6B, KRT6C, KRT76, KRT78, KRT80, KRTDAP, L1CAM, LAD1, LAMA1, LCE1A, LCE1B, LCE1D, LCE1F, LCE2A, LCE2B, LCE2C, LCE2D, LCE3A, LCE3C, LCE3D, LCE3E, LCE6A, LCN2, LGALS7, LGALS9C, LGALSL, LGI2, LGR5, LHX1, LIF, LIFR, LIPG, LIPK, LIPM, LIPN, LLGL2, LMO7, LORICRIN, LOXL4, LPAR5, LRRC17, LTB4R, LTB4R2, LY6D, LY6G6C, LYNX1, LYPD2, LYPD3, LYPD5, MAB21L3, MAB21L4, MAFB, MAL, MAL2, MALL, MAP9, MASP1, MBOAT2, MDK, MEAK7, MELTF, MEX3A, MFAP5, MGAT4C, MGLL, MLF1, MMP11, MMP7, MNMIP1, MORN4, MPDZ, MPIG6B, MPP2, MPP7, MPPED2, MPZL2, MPZL3, MRLN, MROH6, MSI1, MUC15, MUC21, MXD1, MYO1G, MYO5B, MYOM3, MYZAP, NAALADL2, NALCN, NBEAL2, NCAM2, NCCRP1, NEFL, NELL2, NEU2, NFE2, NFE2L3, NIPAL1, NIPAL4, NKPD1, NKX3-2, NKX6-1, NLRP10, NLRX1, NOD2, NPM2, NPTXR, NRG1, NSG1, NSUN7, NUAK2, OCLN, OGN, OLFM1, OMD, OTOP2, OTOP3, OVOL1, P2RY1, P2RY2, P3H3, P4HA3, PADI1, PANX2, PAPSS2, PAQR5, PARM1, PAX9, PCDH1, PCDH19, PCDHGC5, PCLO, PCOLCE, PCOLCE2, PCSK1N, PCYT1B, PDE6B, PDE9A, PDGFRL, PDLIM2, PDZK1IP1, PELI2, PERP, PGLYRP3, PGLYRP4, PHGDH, PI3, PIGR, PITPNM3, PITX1, PKDCC, PKP1, PKP3, PLA2G2F, PLA2G3, PLA2G4D, PLA2G4E, PLA2G4F, PLCD1, PLCD3, PLD2, PLEKHG4B, PLEKHN1, PLPP4, PNLIPRP3, PNPLA1, PODXL2, POF1B, PON3, POSTN, POU2F3, POU3F1, PPL, PPP2R2C, PRAG1, PRAME, PRKD1, PRLR, PRR9, PRRT4, PRSS21, PRSS27, PRSS3, PSCA, PSORS1C2, PTGS1, PTK6, PTN, PTX3, PXYLP1, RAB11FIP1, RAB25, RAB3D, RAB6B, RADX, RAET1E, RAET1G, RAET1L, RAI14, RANBP17, RAPGEF3, RAPGEFL1, RARB, RARRES2, RASAL1, RASD2, RDH12, REEP1, RFLNA, RHBDL3, RHCG, RHOBTB3, RHOD, RHPN1, RIMS2, RIMS3, RIN1, RIPPLY3, RNASE7, RND2, RNF150, RNF222, RNF223, RNF224, RNF225, RNF39, ROS1, RPE65, RPL39L, RPTN, RRAD, RUNDC3A, S100A12, S100A14, S100A16, S100A7, S100A7A, S100A8, S100A9, S100P, S1PR3, SACK1A, SACK1B, SACK1C, SACK1G, SAMD9, SASH1, SBSN, SCD, SCEL, SCNN1A, SCNN1B, SCNN1D, SCNN1G, SCUBE3, SDC2, SDCBP2, SDR16C5, SDR9C7, SEMA3D, SEPTIN3, SERPINB1, SERPINB11, SERPINB12, SERPINB13, SERPINB2, SERPINB3, SERPINB4, SERPINB5, SERPINB7, SERPINB8, SEZ6L2, SFN, SFRP4, SFTPA1, SH2D5, SHH, SHOX2, SLC10A6, SLC16A9, SLC22A17, SLC28A3, SLC29A4, SLC39A2, SLC47A2, SLC52A3, SLC5A1, SLC5A10, SLC6A11, SLC6A14, SLC6A2, SLC7A2, SLCO4A1, SLPI, SLURP1, SMIM5, SNCAIP, SOWAHB, SOX15, SPAG17, SPATA17, SPDEF, SPIN4, SPINK5, SPINK6, SPINK7, SPNS2, SPOCK3, SPP1, SPRR1A, SPRR1B, SPRR2A, SPRR2B, SPRR2D, SPRR2E, SPRR2F, SPRR2G, SPRR3, SPRR4, SPTBN2, SPTLC3, SPTSSB, ST6GAL2, STEAP4, STRA6, STX19, SULF1, SULT2B1, SV2A, SV2B, SYNDIG1, SYNPO2L, SYT1, SYT17, SYT8, TAFA5, TCAF2, TCIM, TENT5B, TEX101, TG, TGM1, TGM3, TGM5, TGM6, TH, THEM5, TIPE3, TM7SF2, TMCC3, TMEM119, TMEM121, TMEM125, TMEM154, TMEM184A, TMEM238L, TMEM40, TMEM45B, TMEM79, TMEM86A, TMPRSS11A, TMPRSS11B, TMPRSS11D, TMPRSS11E, TMPRSS11F, TMPRSS13, TMSB15A, TNNT2, TOR4A, TPPP3, TREX2, TRIM29, TRIM7, TRNP1, TRO, TRPC1, TRPV3, TSPAN10, TTC22, TTC39A, TTC9, TUB, TUBA4A, TUBB2A, TUSC3, UCHL1, UGT8, ULBP1, UNC93A, UPK1A, USH1G, USP2, VASH2, VCAM1, VCAN, VGLL1, VSIG10L, VSIG8, VSNL1, VTCN1, WDR72, WFDC12, WFDC2, WFDC5, WNK2, WNT10A, WNT2, WNT7A, ZBED2, ZBTB10, ZG16B, ZNF185, ZNF239, ZNF750, ZNF853

Column: mmc1.xlsx-S7-Supplementary_Table_7_The_differently_expressed_genes_between_CAL33_cells_with_CES2_overexpression_and_vector_overexpression_determined_by_RNA-seq
Caption: Multimedia component 1
Genes (880): ABCA13, ABCA7, ABCC3, ABHD14A-ACY1, ABLIM3, ACADVL, ACBD4, ACER3, ACKR2, ACKR4, ACKR5, ACRV1, ACSF2, ADA, ADAM21, ADAMTS10, ADGRG3, ADM, ADRA2C, ADRB2, AFAP1L1, AHRR, AKAP5, AKAP9, AKR1B1, AKR1C1, AKR1C2, AKR1C3, AKR7A3, AKR7L, AKT3, ALDH4A1, ALPL, AMT, AMTN, ANGPTL3, ANGPTL4, ANKRD1, ANKRD35, ANKRD37, ANKRD46, ANPEP, AP3M2, APAF1, APCDD1L, APOE, APOLD1, ARC, ARHGEF38, ARID3A, ARK2C, ARL4D, ARMC6, ARRDC3, ASCL5, ASPG, ASPH, ASTN2, ATE1, ATF3, ATF5, ATOSB, ATP5MC2, ATP8A1, AXIN1, BBLN, BBOX1, BBS1, BBS9, BBX, BCAR1, BCL2L11, BCORL1, BEAN1, BEGAIN, BEND3, BHLHA15, BHLHE40, BICDL1, BIRC3, BNIP1, BORA, BRF1, BTBD16, BUB3, C11orf86, C12orf43, C12orf56, C14orf132, C19orf47, C1QTNF3, C1R, C1orf162, C1orf53, C22orf15, C3, C3orf49, C4A, C4orf36, C6orf163, CA8, CACNA1G, CACNB3, CALML6, CAPN13, CAPN3, CASP8, CAV1, CAV2, CC2D2B, CCDC136, CCDC138, CCDC146, CCDC188, CCDC33, CCDC66, CCDC91, CCL2, CCL20, CCL28, CCN1, CCN2, CCN5, CCNYL1, CD36, CD55, CDCA3, CDH5, CDK10, CDK14, CDK7, CEBPB, CEBPD, CECR2, CEND1, CENPS-CORT, CEP152, CES2, CFAP210, CFB, CFLAR, CGB5, CHADL, CHAMP1, CHFR, CHRNA10, CHRNB2, CHRNE, CHRNG, CHST15, CHURC1, CILP2, CIPC, CKAP2, CKB, CKLF-CMTM1, CLCNKA, CLDN10, CLDN8, CLEC18B, CLHC1, CLK1, CLN6, CMPK2, COL12A1, COL13A1, COL23A1, COL4A4, COLQ, COXFA4L3, CP, CPD, CRELD1, CRPPA, CRYGS, CRYZL1, CSF1R, CSNK1G1, CTBP2, CTCF, CTNNB1, CTSC, CXCL1, CXCL11, CXCL2, CXCL3, CXCL8, CYP24A1, CYP27B1, CYP46A1, DACT3, DAND5, DAPK2, DAZAP2, DCHS2, DCP2, DDIT4, DDOST, DEDD2, DEFB1, DENND2C, DENND3, DEPP1, DFFB, DIPK1B, DKK1, DLEC1, DLL4, DMRT1, DNAAF19, DNAH14, DNAH5, DNAH7, DNAI7, DNAJC28, DNASE1L1, DNM1L, DOK3, DRAM1, DRC11, DRC12, DTX3, E2F8, ECM1, ECM2, EDA, EDAR, EDDM13, EFEMP1, EFNA1, EFNA3, EGFL8, EGLN3, EGR3, EIF4G2, ELAC1, ELOA, EMID1, EMILIN1, EML1, EML2, ENPEP, EPHX3, EPM2A, ERBB4, ERCC3, ERP27, ERVFRD-1, EXOC3L1, F8, FABP6, FAM110C, FAM13A, FAM13B, FAM167A, FAM169A, FAM184A, FAM186B, FAM222A, FAM76B, FANCD2, FAT3, FBN3, FBXO2, FBXO32, FCGBP, FCHSD2, FDFT1, FDX2, FEZ1, FGD2, FGF2, FGF22, FHL1, FHOD3, FITM1, FLACC1, FLII, FLRT3, FNDC10, FOS, FOSL2, FOXD4L1, FOXD4L3, FOXN4, FOXO4, FOXP4, FSD1L, FST, GABARAPL1, GABRQ, GALK2, GALR2, GARIN1A, GAS2L3, GATAD2A, GATM, GBP2, GBP3, GCA, GCOM1, GDF7, GDPD2, GGPS1, GHRL, GIT2, GJB7, GK, GK3, GLB1, GLB1L3, GLCE, GLIS3, GLRA3, GLRX, GLYCTK, GLYR1, GMEB1, GNAL, GNG13, GNG3, GOLM2, GORAB, GPATCH4, GPR34, GPR37, GPR85, GPRC5C, GPSM1, GRAMD1A, GRB10, GRIA4, GRIN3A, GRIN3B, GSC, GSN, GTF3C5, H1-4, H2AC12, H2BC15, H2BC9, H4C11, H4C12, HACD4, HAGH, HAPLN3, HAS1, HCAR2, HCAR3, HCFC1R1, HCLS1, HELQ, HENMT1, HHAT, HILPDA, HIPK1, HLCS, HLX, HMCN1, HNRNPH3, HOXB7, HOXB9, HPS4, HSPB7, HTR2B, HYAL4, HYKK, ICAM1, ICOSLG, ID2, IFFO1, IFNGR2, IFT56, IGFBP5, IGFBP7, IGSF9B, IKBKE, IL12A, IL17C, IL1A, IL1B, IL22RA2, IL3RA, IL7, IL7R, ING4, INO80B, INPP5D, INPP5J, INSIG1, INTS9, IRAK2, IRX2, ISY1, ISY1-RAB43, ITGB3, ITGB7, ITSN1, IVL, IZUMO4, JAM3, JMJD4, JPH2, KBTBD8, KCNAB2, KCNJ12, KCNJ2, KCNMB4, KCNRG, KCTD15, KDM2B, KIF2A, KLF9, KLHL35, KLHL41, KLK5, KLK6, KLRC4-KLRK1, KLRG1, KRABD4, KREMEN1, KREMEN2, KRT4, KRT5, KRT6C, KRT80, LACC1, LAMA2, LAPTM4B, LASP1, LASP1NB, LCA5L, LCLAT1, LCN2, LIF, LIG4, LINGO1, LOX, LOXL2, LOXL4, LPCAT4, LRRC32, LRRC37B, LRRC4, LRRC46, LRRC55, LRRC7, LRRC75A, LSMEM2, LURAP1, LYRM1, LZTS2, MACC1, MAGI2, MANBA, MAP3K7CL, MAP4K1, MAP4K3, MAPRE3, MASP2, MAST4, MATN4, MCEE, MCM3AP, MDM4, MEF2B, MEN1, METTL1, MEX3B, MFGE8, MICB, MISFA, MITF, MKNK2, MLST8, MLXIPL, MMD, MMP9, MOCS1, MPDZ, MPPED2, MRFAP1, MROH2A, MRPL49, MTMR1, MTX2, MTX3, MUSK, MX2, MXI1, NAT10, NAT14, NBL1, NCF1, NCF2, NDNF, NDRG4, NDUFA3, NEK1, NEK11, NEK5, NES, NEURL3, NFAM1, NFKBIA, NGEF, NGFR, NIBAN1, NIPAL4, NKD1, NKX2-5, NLRC5, NME7, NMRK1, NOD2, NOL3, NOL9, NOX1, NPY4R, NREP, NRG1, NRIP1, NRN1, NSFL1C, NT5C1B, NT5M, NTSR1, NUDT13, NUDT18, NUP37, NUPR1, NUTM2E, NVL, OGN, OMD, OMG, ONECUT1, ONECUT3, ORMDL1, OSBPL9, OSMR, OTUB2, P2RY14, P3H3, PABPC4, PACRGL, PAK6, PARM1, PARP8, PBOV1, PCDH11X, PCDHGA9, PCGF2, PCP2, PDE6A, PDE9A, PDGFRL, PDLIM3, PDPN, PDZD7, PDZK1IP1, PECAM1, PEG10, PEX5L, PFKM, PGLYRP4, PHB1, PHF3, PHLPP2, PI3, PICALM, PIGT, PIK3C3, PIK3IP1, PIPOX, PKDREJ, PKIB, PLA2G10, PLAC1, PLAC8, PLAC9, PLCB2, PLCG2, PLPPR3, PLTP, PM20D1, PNCK, POGLUT3, POLB, POLE2, POLR1B, POLR3D, POU2F1, PPAN, PPIL6, PPM1N, PPP1R13B, PPP1R3B, PPP2R2B, PPP4R4, PPT1, PRB3, PRKAG1, PRKD2, PRKD3, PRKRIP1, PRMT2, PROCR, PRR22, PSMA6, PSMC6, PTGS2, PTPRR, PTPRZ1, PYGM, R3HDM4, RAB11A, RABAC1, RABGEF1, RAD51AP1, RAD52, RALGDS, RASAL2, RASGEF1C, RASSF4, RBM3, RBM33, RBM44, RBMS2, RBMXL1, RBPJ, RCC1, RDH16, RDH5, RELB, RHOV, RIPOR3, RNASE10, RNASE4, RNASEH2C, RND2, RNF126, RNF145, RNF227, RNPC3, RPL14, RPL34, RPP38, RPS6KC1, RPS6KL1, RPS7, RSAD2, RSPO4, RTN2, RTP4, RYR2, S100A12, S100A3, S100A7, S100A8, S100A9, SAA1, SAA2, SAA2-SAA4, SAA4, SAMD15, SAT1, SBNO1, SBNO2, SCN9A, SDAD1, SDC4, SDCBP2, SDF2L1, SDHA, SEC31B, SELENOK, SEMA3A, SEMA4F, SEMA6B, SERHL2, SERPINA10, SERPINB13, SERPINB2, SERPINE1, SETD5, SETD6, SFPQ, SGK1, SGO1, SGPP2, SH3TC2, SHROOM1, SIRT4, SLC10A4, SLC11A2, SLC16A6, SLC18A2, SLC1A2, SLC26A11, SLC28A1, SLC28A3, SLC29A4, SLC2A12, SLC2A6, SLC30A1, SLC35G6, SLC35H1, SLC37A3, SLC39A8, SLC49A3, SLC4A3, SLC6A14, SLC9A2, SLC9B2, SLCO4A1, SLIT1, SLIT2, SMIM1, SMIM10L2A, SMIM10L2B, SNCAIP, SNRNP25, SNTB1, SNX10, SNX14, SOCS3, SOD2, SORCS2, SPACA9, SPAST, SPATA17, SPATA31G1, SPATA33, SPDYC, SPECC1L, SPG21, SPHK2, SPINT1, SPOCD1, SPOCK1, SPON1, SPP1, SPTSSA, SREK1, SRP54, SRPK1, SRSF6, SSX2IP, STARD5, STAT1, STAT4, STC1, STK32C, STOML1, STPG4, STXBP2, SUMO4, SUPT20H, SUV39H2, SV2A, SVOPL, SYCP3, SYNPO, SYT2, SYT7, SYVN1, TAB3, TAC4, TARDBP, TAS1R3, TBC1D3H, TBCE, TBCK, TCHH, TDRD9, TEX12, TFRC, TGFB2, TGFBR1, THBS1, THRB, THUMPD2, TLL2, TLX2, TM2D1, TMED6, TMEM120B, TMEM145, TMEM160, TMEM185A, TMEM219, TMEM238, TMEM255A, TMEM265, TMEM74B, TMOD4, TMTC2, TNFAIP2, TNFAIP3, TNFRSF8, TNFSF15, TNFSF4, TNIP1, TNIP3, TOP1MT, TOP3A, TP53AIP1, TP53I11, TPH1, TPO, TPRN, TRADD, TRERF1, TRIM26, TRIM36, TRIM9, TRPV1, TSACC, TSHZ2, TSSK1B, TTC21A, TTLL3, TTPA, TUBB1, TUBE1, TWIST1, TXLNB, UBALD2, UBAP1L, UBE2D3, UCN2, ULBP3, UNC13D, UNG, URGCP-MRPS24, VLDLR, VNN2, VPS13A, VPS13D, VPS45, VSTM2L, WARS1, WBP1, WDR27, WDR54, WIPI1, WNT2B, WNT4, WNT8B, YBX2, YTHDF2, ZBTB43, ZC3H12A, ZC3HC1, ZCWPW1, ZDHHC14, ZFP36L1, ZFP90, ZFYVE1, ZFYVE28, ZGLP1, ZNF154, ZNF223, ZNF239, ZNF296, ZNF337, ZNF41, ZNF426, ZNF487, ZNF546, ZNF557, ZNF575, ZNF599, ZNF764, ZNF776, ZNF777, ZNF786, ZSCAN31, ZSWIM5
